Paper: PMC2720987
Source: Rummagene, which extracts columns of genes from supplementary tables. Genes are given as human symbols even where the study used another organism, and not in the table's order.

Column: 1741-7015-7-34.nxml--Gene_symbol
Caption: predictive genes corresponded to the top five signaling pathways shown in Table 3. These **4**  Forty-four genes corresponding to the signaling pathways in Table 3PRKAR1APIK3C2AKAT2BTGFBR1PAK2SOS1POU2F2GNASMAP3K3MAP3K1CAMK2DMAPK1TAF9BDAPP1VAV3FYNNCOA2CAMK2GZAP70EP300PTENNCR3FCGR2CNFATC1CD247PRKCB1GKPTPRCMAP3K7CREB5JAK2CD3EPIK3C3MAP3K5FCGR2AMAP2K4BCL6PLCG1LYNINPP5DSMAD4MAP4K4TAF11RAF1
Genes (44): MAP2K4, FCGR2A, MAP3K7, PTPRC, GK, FCGR2C, ZAP70, TAF9B, MAP3K3, POU2F2, GNAS, NCR3, INPP5D, TAF11, EP300, PIK3C3, CD247, TGFBR1, CD3E, CAMK2D, KAT2B, SOS1, VAV3, LYN, MAP4K4, PRKAR1A, BCL6, MAP3K5, SMAD4, MAPK1, PAK2, MAP3K1, FYN, NCOA2, CREB5, RAF1, JAK2, CAMK2G, PLCG1, PIK3C2A, NFATC1, DAPP1, PRKCB, PTEN
